Gene lists read by software from the paper's tables and supplementary files (Rummagene). Names were converted to human gene symbols, whatever the organism studied; row order is not kept.

Genes (8): JAK3, STAT4, STAT3, STAT2, STAT1, JAK2, STAT6, JAK1
Column: medi-102-e35890.nxml--Unnamed_0
Caption: proliferation, differentiation, and apoptosis. It mediates the signal transduction of growth hormone and hematopoietic factor.[**1**]  Summary of the function of JAK and STATJAK1JAK2JAK3Tyk2STAT1STAT2STAT3STAT4STAT5STAT6

Paper: PMC10659620
